Paper: PMC12205110
Source: Rummagene, which extracts columns of genes from supplementary tables. Genes are given as human symbols even where the study used another organism, and not in the table's order.

Column: 13244_2025_2010_MOESM1_ESM.pdf-2-Abbr
Genes (10): ATP5PF, F10, F11, F12, F2, F3, F5, F7, F8, F9
